Paper: PMC4098780
Source: Rummagene, which extracts columns of genes from supplementary tables. Genes are given as human symbols even where the study used another organism, and not in the table's order.

Column: 1471-2105-15-134-S1.docx-9-
Caption: to predict solubility of protein based on the machine learning are summarized in Table **1**  Additional file 1In detailed descriptions of 24 studies to predict protein solubility during 1991–2014 (February)  Click here for file
Genes (6): BAG6 C6orf47 CLIC1 GPANK1 MSH5 PRB3
